Paper: PMC8635947
Source: Rummagene, which extracts columns of genes from supplementary tables. Genes are given as human symbols even where the study used another organism, and not in the table's order.

Column: JO2021-1331031.nxml--Gene; JO2021-1331031.nxml--Ensembl
Caption: number of genes was 5, the model reached the optimal solution (Figure 5(d) and **Table 1**  The information of genes in the modelENSG00000004468ENSG00000130234ENSG00000168062ENSG00000241106ENSG00000140105
Genes (5): ACE2, HLA-DOB, BATF2, CD38, WARS1
